Paper: PMC10264854
Source: Rummagene, which extracts columns of genes from supplementary tables. Genes are given as human symbols even where the study used another organism, and not in the table's order.

Column: DataSheet1.pdf-0-Gene
Caption: Click here for additional data file
Genes (8): NT5E, DDX3Y, ENTPD1, YWHAZ, SERPINE1, TBP, IL1B, GAPDH
